Gene lists read by software from the paper's tables and supplementary files (Rummagene). Names were converted to human gene symbols, whatever the organism studied; row order is not kept.

Genes (8): CD33, CD38, CD22, CCR4, SLAMF7, IL3RA, TNFRSF8, TNFRSF17
Column: cells-15-00046.nxml-Table_1-Target

Paper: PMC12786230
